Paper: PMC11061189
Gene lists read by software from the paper's tables and supplementary files (Rummagene). Names were converted to human gene symbols, whatever the organism studied; row order is not kept.

Column: 41467_2024_47712_MOESM4_ESM.xlsx-SD1-Unnamed_3
Genes (816): DDX55, PHF14, TCF7L2, OPTN, PEG10, UBXN7, PCMTD2, AQP4, NFIA, PLCB1, VCAN, RAB13, LRRIQ1, CBX1, NDRG1, SPAG1, SZT2, COL27A1, HLA-DRB1, THRAP3, SLC4A7, PREX2, DDX52, RPL13A, AHNAK2, SETD5, DHX36, CTDSPL, TMCC3, TRIM9, SYNE2, LUC7L3, PIAS4, HNRNPC, RDH11, RAPGEF6, LENG8, RFC1, CKB, ADAM10, PHF3, NUCKS1, QKI, ZNF292, ADCYAP1, MLEC, AKT3, TRIO, RAB40B, PTPN23, LRRC4C, RBFOX1, MAP3K1, SLC47A1, KIF1B, ZSCAN18, FMN2, CHD1, CCSER1, CACNA1G, PTMA, CAPN2, BBX, CDK6, EPB41L2, LRP1B, KRCC1, THRB, TXNIP, ASH1L, CENPC, ACBD6, DYNLL2, CTDSP2, ZNF260, IFI30, RND3, GPC6, CDH8, SMC1A, DSCAML1, PDCD11, SLC35F1, ZBED3, HS6ST3, HAPSTR1, PLEKHG4B, BCLAF1, CMIP, DDX24, KIFC1, PRKCA, ZNF521, GAD1, PLXNC1, ST13, TSGA10, EPPK1, TTC3, PAM, WDR11, SARAF, SPRY4, NCAM2, PIK3C2G, ATP1B2, TIMP3, MAP2, SRRM3, ZDHHC14, GLI3, DNAJB4, PCDH8, LRRC7, SPTBN2, COLEC12, H1-0, IGF1R, BSG, SERPINE2, USP9X, INO80B, LONP2, CELSR2, ALK, CTNND1, FAT1, FSTL1, ZC3H4, SLC4A4, TMEM178B, RPL32, CFAP53, DROSHA, UGGT1, HLA-DMA, CUL9, FAM50A, VIM, MS4A7, SOX4, GALNT3, HSP90AB1, METAP1D, FNDC3A, PPP3CA, PHEX, ZC3H6, AHDC1, ERBB4, ZNF142, FGD6, TP53, NAMPT, AKAP12, NKTR, MCM3AP, NUDT4, RGMB, CADM1, LAP3, CWF19L2, PAX6, PSD2, SPATA13, NSRP1, FTSJ3, HOXD10, ATP1A2, MAK, GSE1, CCP110, ZSWIM6, NAV1, ZNF638, ANKRD10, RSL1D1, PCMTD1, TAF6, HMGB1, SDC3, NTN1, FAR1, UPF2, LGALS3BP, PDS5A, PKD1, IL1RAPL1, HECW1, ARRDC3, ST6GALNAC5, KCNB2, GFAP, GBP2, SDHC, RPAP3, CHGA, DDX21, PDLIM3, RCN1, TSPAN7, FLRT2, PKP4, APP, KIF5A, RGS12, PRRC2B, CCL3L3, NDNF, ELAVL2, DNAAF11, HES7, EIF4G1, GPATCH2L, CEP126, PCM1, ARHGAP21, ZNF598, SPTBN1, ENAH, SON, KMT5B, SLC6A1, DLL1, KIF27, TIAM1, TASOR2, VPS4B, MAP7D2, AHNAK, GPSM1, SALL2, RORA, NDRG4, ATP6V1C1, MEGF11, SREK1, MACF1, HNRNPA2B1, SOCS7, ADGRL3, RSRP1, DNM1, JMJD1C, TP53BP2, CALM3, NFX1, CCNL1, RELT, UBE4A, MEF2C, SPTAN1, SEZ6L, FBXL19, ARAP2, LIMCH1, NCOR2, PCNX1, ARID5B, EXD3, TTF2, DYNC2I1, PPP2R2C, PPP1R12B, PIK3R1, IRS2, IGFBP5, CEP70, DGKB, SMYD3, CD81, BEND5, CIRBP, CMYA5, FAM20C, GDF1, CHD7, PARD3, CASP8AP2, CLU, COL12A1, DRC9, GOLGA5, PPIL4, PCDHGA2, CCND2, SPCS3, GLIS3, ERP29, GRM5, EIF2AK1, EID1, KHDRBS2, MYO5A, CTCF, MTSS1, CTNNA1, AZGP1, MCL1, PCNT, NRIP1, CBLN4, ARNT2, LRP6, MYRIP, POU3F3, PDGFRA, H1-4, ALCAM, LDHB, KIN, SPECC1L, STX3, POLE3, SART3, FGFRL1, SHTN1, LSAMP, CALD1, ANKIB1, CCDC107, BRD2, FKBP8, RGL3, HNRNPF, CTNND2, CCDC88A, PURB, PAGR1, WSCD1, ST18, TTC6, MOXD1, CIRSR, NCKAP5, CSMD1, KNDC1, ATF2, DIDO1, GTF3C1, NUMA1, ANKHD1, CTNNA2, TOP1, APLP2, HNRNPH1, SLC14A2, RBBP6, CNPY3, DLX1, PABPC1, RSF1, RTN1, PCDHB15, NAT10, SLC1A3, TERF2IP, SMARCA1, ST6GALNAC3, FAM107B, TRIP12, NFIB, COL5A1, GYG2, TLN2, PMP22, CAVIN1, ATRX, ERC1, TNPO2, ODAD4, KIDINS220, EIF3A, PARP2, EIF4B, UBR3, NFIX, SETD2, PHPT1, AKAP9, MORF4L2, ZNF462, ZBTB20, ZNF318, SNRNP200, MDM2, CLYBL, PDE4B, NALF1, FAM199X, PARP8, DDX39B, CFAP99, ZC3H13, EZR, PTN, C3, COL4A1, SEMA5A, IRF2BP2, ARID4A, SAMD8, HIF1A, NSD3, KIF21A, GOLGB1, SLFN5, SUPT16H, HSP90B1, HMGA1, NACAD, MAPK4, B4GAT1, ERMN, DST, MPHOSPH8, MXRA5, ABLIM1, P4HA1, ITPR2, EHBP1, ZNF844, EIF5B, DLG2, PRRC2C, TLR4, CHRM3, PABPN1, BAZ1B, PEG3, HPS5, SAMD4A, MAZ, PPP6R3, KHDRBS1, SORBS1, CDS2, CCDC80, DPP6, SNRPN, SIK3, BAZ2B, PHLDA1, CA10, LIMA1, CCNL2, NCAM1, SERPINA3, RNF180, MLLT3, C9orf72, MIA3, SULF1, CNTN1, ZNF451, GRIA4, NES, SMARCA5, RAB14, MGAT4C, GRIA2, ADAMTSL3, KCNMA1, RPLP0, PTPRZ1, RAPGEF2, DCDC1, BPTF, CEP97, SURF4, OLR1, GLUL, PCDH7, KANSL1, MYT1, SMOC1, HSPD1, COPG2, ALMS1, FAM13C, SLCO2B1, UNC5D, SRCIN1, KCNMB2, SYT14, SRRM2, ELMO1, HOPX, DZIP1, RPN2, CHD6, FAM222A, KCND2, KMT2C, ALDOA, HEXA, ADNP, FRMD4A, UNC13A, HEPACAM, ENG, STOX2, CLASP1, LPGAT1, TBC1D14, DPYSL2, PTGFRN, ENSA, RUFY3, ZNF418, PRRX1, OTX2, BICC1, EEF1AKMT2, SOX2, SPTLC1, PTBP2, SPEN, STK25, SLC35G2, BASP1, SP100, RERE, ITGB4, NRXN3, ATP13A3, TMEM132B, CREG2, RAP1A, DDX10, H1-2, HSPE1, CEP162, PSAP, SOX6, MAP1A, MBP, GNPTAB, NUCB2, KDM7A, MECP2, RIMS2, GRIK1, ELOVL5, USP16, RIN2, RANBP1, PALM2AKAP2, NRCAM, PFKFB3, CACNB4, MKNK2, SRGAP2C, KMT2A, EIF1, KANSL1L, DDX17, NXPH1, MAPT, PTPRN2, ZC3H15, GOLM1, BICD1, USP47, CCAR1, HNRNPUL2, POU2F1, ZNF436, GTPBP6, CDK13, AP2M1, NPAS3, CDV3, FAM161A, CHST9, SCD, SPAG17, MRPS5, ARHGDIA, SPIN1, AFF4, SPP1, TMTC2, CLTC, KAT6A, HSP90AA1, PEBP1, DACH1, ANO2, PTPRD, SLC11A2, HIP1, SLAIN1, DNMT1, MAP1B, LSS, PWWP2A, DHX40, GPI, RAB3IP, NRXN2, ANKRD11, SPRED2, ATF7IP, LHFPL3, SLC35F3, PRPF38B, OGFOD1, NUCB1, INPP4B, DNAI4, CFAP43, MGRN1, PLXDC2, CHD9, HNRNPM, ZNF814, SNTG1, LRP1, HNRNPDL, MMP16, PIAS1, OGT, ZNF704, CD109, PLEC, RBM6, GPR155, MAPK10, ADGRB3, PBX1, KIF5B, MSI2, NASP, GNAS, TNFRSF11B, CCDC25, NLGN1, SEZ6, CCDC50, ITGB8, GCC2, MTUS1, SCG3, SLC24A2, ACTG1, CXXC5, CAMSAP2, KAZN, PPIG, NFE2L1, EIF4A2, MTREX, DENND2B, KCNG1, NTRK2, NFE2L2, OPCML, TEAD1, CWC27, SYNE1, CEMIP, BRCA1, MYO9A, GOLGA4, KNL1, KCND3, FOXO3, PALM, TMOD1, SCN3B, FBXO25, SIPA1L1, SORBS2, DEK, DOCK3, CALR, MAGED1, RPL14, KDM5C, PRKCE, FOCAD, MAGI2, SPART, ERBIN, GRAMD2B, OSBPL6, RTEL1, PRDM16, GRIP2, KHDC4, SATB1, MPHOSPH10, SHOX, ARHGEF12, ITGA10, IGF1, TARS3, TLE4, PPP1R10, ZNF384, PCDH9, PRPF19, ACTB, RGS9, CLIP2, PNISR, LIMS2, PPAN-P2RY11, UBE2D2, HUWE1, LHFPL2, SFPQ, TRIB2, LHX1, LRRN2, ATP5IF1, N4BP2L2, CCDC47, SF1, PSIP1, PCDHA13, TGFB2, GRIA1, ZKSCAN1, ZMAT1, RASA2, ZMYND11, PSMA4, PRRT2, SLC1A2, PPWD1, FMNL2, NCOR1, RIMKLB, SGCD, TTC17, SCD5, TANC2, DMTF1, PCF11, TAF11, REST, NR2F1, DPYSL3, TIMP2, SLFN13, RFX3, ZC3H7A, WNK2, SVBP, ATP2A2, ITSN2, ESCO1, ANKZF1, TENM3, ZHX2, MTDH, DNM3, CPE, SCN1A, INPP5F, IFT122, HDAC1, TMEM167A, PPARGC1A, RDX, TXNDC5, MTSS2, DPP10, JAG1, SYF2, SPOUT1, ID4, CADM2, CAMK2D, MYC, ARHGAP5, NBEA, TCEAL9, SCFD2, ACTN1, PTTG1IP, ATP5PB, PLP1, DDX3X, NOP58, THSD4, CDH18, CAST, FNBP4, TXNL1, ENDOD1, GNAQ, EIF1AX, DIAPH2, SLCO3A1, ODF2, ARCN1, VPS13C, CHD2, KMT2E, RBM28, ATP1A1, CDK14, VWA3A, PTPN13, RHOB, CREBL2, TTC1, C5orf24, FCSK, BOD1L1, PBDC1, TCF4, ARHGAP39

Column: 41467_2024_47712_MOESM6_ESM.xlsx-Figure_5C-Unnamed_1
Genes (2150): VWA5B1, SLCO2B1, ZNF331, DOCK5, HAPLN1, HOMER1, RPGRIP1, SPATA17, CFAP70, PLCG2, DIAPH3, SGCD, CPS1, SPOCD1, RANBP1, HES5, RASGRF2, NLGN4Y, MYO1B, COL14A1, TRPC6, H1-5, HTR5A, DNAI3, LHX6, CCL3L1, MDFIC, RPL32, FRMPD2, GRIN2A, CARMIL1, TBX15, RGCC, NPNT, RPS25, TEX14, ATP1A2, RPE65, DAAM2, NCALD, SHANK2, KANK4, PDZRN3, H3-3B, RPS14, HS3ST4, DIO2, SH3RF3, SEMA3E, DLGAP2, CNDP1, CHRM2, NOX4, RPS15, TSHZ2, SH3GL3, CFAP58, ARHGAP24, CD55, TMEM196, ARHGAP42, TMCC3, DISC1, ALPK1, TUBB2B, GNAL, NT5DC3, PRKCB, DNAH7, TMEM244, WWC1, CFAP45, CD84, TFEC, CUTA, PIK3R3, CNTNAP5, SLC29A4, TTC6, LRGUK, PEX5L, PLSCR1, KLHL1, PATL2, HS3ST2, SPEF2, ABCA6, PDZRN4, NPW, SV2C, CENPE, HES6, ROR2, DNAJA4, ANO4, OLFM3, GALNT14, MYO3A, RPS29, PLVAP, PRTG, GMNC, LGR6, PLPP4, RERG, SLC14A1, PLAAT1, TACC3, PTGDR, KCNMB2, KCNJ2, ZNF831, FBN2, UTRN, EPHA5, MYT1L, SLC6A15, CFAP221, RPS8, FGF5, FLT3, CD53, TBXT, CENPU, MBP, IMMP2L, CCDC102B, NPR3, KCNC2, GPR139, RPL6, PDZD2, RPL7A, NAMPT, ODAD2, CRABP1, KCTD8, KIF15, BHLHE22, SOX4, H4C3, SAMD12, RNF152, RAP1GAP2, RGS5, SLC5A11, GALNT17, DNA2, RPLP2, IFI44L, SMAD9, DNAI1, CLSPN, PPP4R4, ETNPPL, REL, ERN1, CPNE5, RPL5, HRH2, CFAP97D2, LYZ, DRICH1, HLA-DRA, H2AC6, H3C4, TBX18, RBFOX1, HPGDS, THSD4, CYTIP, GLRA3, DUSP10, CCDC85A, ELN, TOX3, SATB2, TRHDE, GLI2, HK2, PTGER4, SHISA9, EEF1A1, PTPRB, TMT1B, AGL, FRZB, HSPD1, PLPPR4, SLC7A11, CREB5, IL12RB2, ABHD6, ATP8A2, CSF3R, NKD1, COL23A1, CYBB, PRELID2, TSHR, HLA-DQA1, FMN1, SIAH3, GREP1, KIF11, PRKG2, RYR2, RPL29, HUNK, SYTL5, VAV1, PRL, BUB1, ARHGAP44, ARHGAP10, NTSR1, SORCS2, ARHGAP6, ESYT2, CDCA2, KCNK5, PTGER3, SLC22A9, KLHL13, NME2, OSBPL3, GALNT15, PRKCH, DYSF, SHISA6, DRAXIN, PDK4, SCN7A, MLLT3, PKD1L1, ALOX5, ACVR1C, PRDM16, BIRC5, CELF4, OPRM1, PTPN22, CEP152, TAF4B, WDHD1, SLC44A5, RUNX1T1, CNTNAP3, ITGA9, PRSS12, LRTM1, NRP2, SKA3, ITGA5, KIF20B, RIMBP2, TLR2, RANBP3L, PBX3, PTHLH, ABCA12, TENM2, PGBD5, TMEM108, ARL4D, COL8A1, TMEM132E, CARD18, PLPPR5, NEDD9, ACAN, SLC6A1, WDR49, ADCY2, SLC2A3, CD72, TGFB2, RASGEF1C, EGLN3, FHIP1A, HTR4, RTKN2, KLHL4, LUM, CLEC12A, OLFML2B, LDB2, TG, CDC20, KCNH7, LHX4, NPM1, C3, RPS13, ENTPD1, ACSBG1, SH3GL2, KNTC1, KCNJ16, SFMBT2, PKIA, RAB20, AJAP1, SLC1A2, CYTH3, FEZF2, SLCO1A2, FMOD, SDK2, TSPAN12, CD74, LRP2, DDX60L, PDLIM1, E2F7, RAB3C, TNC, NUSAP1, TICRR, ITPRIP, CAMK2A, RASGRF1, CA10, FGF12, DGKB, RPLP0, PLEKHG1, PPP1R14A, CD36, SGCZ, FAU, LTBP1, RXRA, MAOB, DACH2, HCLS1, ITPRID1, CDKN2A, NELL2, EGF, SNRPD2, EMP1, SIDT1, CNTN4, CCL4L2, RAD51AP1, NUDT1, SAMD3, CABP1, INHBA, MKI67, MICAL2, RGS10, SLC35F3, NOP53, ADAMTS16, ADRA1B, MS4A6A, PRRX1, RGS20, ANKRD30BL, RPL35A, LMO3, NRK, WSCD2, TTC34, S100Z, KITLG, NPAS4, SLC5A3, SYNDIG1, CRB1, SPAG16, ATP10A, FOXP2, SFRP1, NWD1, GLIS3, BAG3, AMER2, SYT6, IKZF1, ADAMTS20, TLL2, COX6A1, CDK1, CCSER1, STK17B, HOPX, CACNA1B, ZNF521, BRINP3, HS6ST2, PIF1, FANCI, PRKAG2, PPP1R42, NME1, ELOVL2, EYA2, PRDM1, CD93, SGCG, VCL, TOX2, CCK, ADGRG6, MLPH, PNMT, ADAMTS3, THSD7A, MTCL1, COL3A1, NGF, DPP10, GABRB1, SIM1, KCNMB4, SNRPD1, CRHR1, UQCRH, GRXCR1, NPL, ADAMTS18, TACC2, CRTAC1, KCNJ5, SLC2A5, EGFLAM, ADGRF5, MYO10, GPC6, APLNR, CNR1, NT5DC2, ARHGAP15, RPH3A, ARHGAP18, PALM2AKAP2, SHARPIN, SLC47A1, SYT10, RPS20, ODC1, GULP1, LZTS1, TAC1, TRPM3, DGKG, RPL23, MUSK, CDH23, STEAP1B, INMT, EXO1, LECT2, GABRA4, DNAH9, SPP1, PAPSS2, LRRIQ1, ACTA2, COL24A1, FOXO1, MALRD1, LTBP2, VGF, SEZ6, ETS1, DLEU7, TIGAR, CYP1B1, TRPM8, UNC5C, RFX8, RBMS3, CDH5, MT2A, WNT7B, LURAP1L, XRCC2, TC2N, DYNLT5, CKS2, H2AZ1, RPL18A, HTR2A, ESPN, HS3ST3B1, PAX3, KCNS3, PADI2, SORCS3, MPP7, MRAP2, CRACDL, FPR3, ADAMTSL4, ADAMTS2, KCND2, HMGA1, CACNA1E, ID4, CLMP, VEGFC, PDGFRB, MGST1, HLA-DPA1, TNR, NXPH1, RIT2, CLVS2, DNAH3, CELSR1, CDH8, IFIT1, DMRTA2, COL1A1, LRRC36, HSPH1, NTN4, PDE1C, PIK3R5, RFX4, SERPINE1, MT3, PRR35, HCN1, CBLN1, MMP16, ATP5MC2, CNTLN, GRM1, PLCL1, GABRB3, OAS2, FRAS1, SLA, CAMK4, AP1S3, ZBBX, NXPH2, MAP3K19, RPL27, PLSCR2, ST6GAL2, BCL11A, NDC80, DLC1, SLFN13, HSPA1B, RPL14, POSTN, CDH20, CRYBG3, SGO1, THRB, PPP1R1C, SLC8A1, CACNA2D1, ANK1, CMPK2, CD96, RPL39, KCNH1, ATOH7, VWC2, RPL4, ABI3BP, SLC6A20, PYGB, EGR2, RYR3, SNAP25, RXFP1, FRMPD1, RDH10, P2RY12, DAPP1, ALDH1A1, ENC1, RPS18, FN1, PAPPA, SERBP1, RPL18, TNF, GLCE, MASP1, SLC47A2, SOX11, NFATC2, CH25H, IL15, HMGA2, KLHDC8A, GDNF, CNIH3, LRFN2, COL22A1, ADAMTS9, GPR149, NTNG1, CACNA2D3, CPNE4, TRPM6, GRM3, PGM5, SPHKAP, RRAD, RACGAP1, LEPR, SYN3, TNS3, CALCB, SLC7A5, IRAK2, CSRP2, LIN7A, SLC39A12, CDH19, IL1R1, RHBDF2, CFAP73, MCM10, NRN1, IL1RN, ANGPTL4, ERC2, ADAMTS6, RPS27A, GRIN2B, LRRTM3, FLVCR2, DCN, PTPRD, FHL2, ENPP1, POU6F2, TOMM7, HSPA1A, RHBDL3, DPYS, TEK, NDUFB11, IMPG2, RPS2, CFAP52, KIT, HTR1E, TLL1, HSPG2, EDIL3, LRRN1, LMX1A, PAK5, MYO1F, TAFA1, ACSL1, FAP, MARCKSL1, KCNJ3, KIF4A, TMEM266, KCTD16, THBS4, PPM1H, ANPEP, TUT7, RGL3, RUNX3, CLDN5, TSPEAR, SLC11A1, KCNK13, FTL, ADAMTS12, FLT1, ATF3, GYG2, FOS, SNCA, PRDX1, FMO2, NR4A1, RGS3, SNRPF, NOTUM, TMPRSS9, LRRC7, LGR5, DACH1, PDGFD, RRAS2, CDCA7, COL4A2, MGAM, GRIN3A, ZIC4, SRRM4, TNFRSF19, KNL1, CABP7, DOK6, EDNRA, CLYBL, CLVS1, FSTL5, RPS28, PRDM6, H3-3A, BAIAP2, CRIM1, GALNTL6, COLGALT2, PCBP3, CTNNA3, NHSL1, DIPK2A, FERMT1, ROBO1, PRR16, FCGR2A, POLQ, F3, PTCHD4, TMEM97, AMPH, SLC35F4, TPRG1, IL1B, FBL, ARHGAP20, MAB21L1, LAPTM5, KLHL14, TM4SF1, HSPB8, PPM1E, ARMC3, EXPH5, FLI1, SEMA3C, RPS9, RPL21, ENTREP2, SHROOM3, RPSA, KIRREL3, TASL, SMOC1, RCSD1, APOLD1, KCNIP1, GABRG2, OASL, CPA6, KCTD12, PDGFRL, C1QL1, FAM20A, MAOA, RBM47, UBE2T, DTHD1, SORCS1, GBP2, PRR11, NCKAP5, FRMD4B, IFI30, CLEC7A, H1-3, TTR, ZNF385D, HMOX1, ATP8A1, TESC, LHFPL2, NYAP2, MFAP5, TTC29, TAFA2, CA12, IQCJ-SCHIP1, ABCA9, VAT1L, SLC26A2, RPS27, TSPAN18, TNFRSF1B, LSM7, ERMN, LMO2, ABCA8, AZGP1, MYO3B, PRICKLE1, CACNA2D4, ADAMTS17, TMEM156, ZHX2, BLNK, RFTN1, TSPAN9, GLRA2, IGDCC3, OR3A2, IFI6, RPS15A, SCIN, ADGRD2, DNAI2, TTLL6, IQSEC3, PHB1, ANO2, RPL37A, NDST4, ZBTB7C, BUB1B, ANGPT2, KLF5, RPS23, SLC38A11, KIF2C, IL16, HS3ST3A1, PPARG, MX2, CELF2, GUCY1A1, LRFN5, SLCO2A1, TACR1, TACR3, RPL15, COL21A1, AFF2, PARM1, ASIC2, FRMPD4, RP1, PARVB, CFD, FAT4, TDO2, RPL13A, CDA, NRL, GRP, ABCC1, ATP11C, ANKRD10, CDH9, RELN, CCDC150, EFNA5, RBM20, GLYATL1, ZNF208, CCDC170, RHOH, CX3CR1, CFAP54, TFPI, ZBP1, RIPOR2, FBXO32, PLD5, MGAT5, RPS5, PDE2A, COL4A4, EPB41, ADAM12, LAMB4, HLA-B, IMPDH2, MEX3A, SLIT1, GEM, GABRG3, PLA2G4A, IGFBP2, SV2B, CENPF, MINAR1, MROH9, SLC6A3, PLAT, GPC3, ABCC3, SLC25A21, PTPRR, FSTL4, DENND3, DCX, RPL37, SOCS6, TPD52L1, GABRA2, MCTP2, EPB41L4A, SAT1, HKDC1, NCAPG2, SLC24A2, ATP10B, HLA-C, VEGFA, LIN28B, LPCAT2, SINHCAF, SLC24A3, TBX1, BNC2, LCP2, SLC1A3, SRPX, ST18, KPNA2, RPL28, KCNH5, ADAMTS14, HGF, ELAVL4, ANKRD55, ST6GALNAC3, BICDL1, DNAAF1, NREP, CHD5, CKAP2L, GPR17, RIGI, FAM111B, ASPM, LHFPL3, MEOX2, TP63, HERC5, BCHE, GALNT13, ABTB3, GAP43, GPSM1, COLEC12, LAMA2, PLCH2, RPS21, FYB2, PPIA, GRIK3, EPSTI1, PECAM1, GDA, CCDC187, ABCB11, CD86, EBF3, PIGQ, DNAH11, COL4A1, STPG2, GPR183, VSNL1, ALDH1A2, ISG15, FGD2, ADCY1, HNRNPA1, MKX, INPP5D, RPS17, SCARA5, LMO1, TRABD2B, IGF1, FAM163A, RORB, ESR1, EPHA7, SEMA5A, COL18A1, TMEM275, APOE, STK32A, DNTT, SAMSN1, SULF1, RREB1, ITGAX, SMOC2, BOC, AGBL1, SRGN, ENPP2, PABPC1, NACA, CDH4, SPON1, NOSTRIN, ELL2, SNTB1, CCDC178, EYA4, DHRS3, FUT9, CHODL, NMU, PTK2B, STK32B, GPC5, ZNF385B, CFAP61, PLAUR, TNFRSF14, CLXN, PTMA, APOC1, CACHD1, RPS16, ZIC1, INSC, NDNF, RPL12, SPTLC3, WDFY4, SEC14L2, RNF220, TWIST1, MSR1, GRIA1, PARD3B, PSTPIP2, LRAT, BMPR1B, IL18, AQP4, CEP126, CCN1, CDH7, TMTC1, RPS4X, RPL24, NDST3, CALN1, SIGLEC1, DYNC1I1, SLC4A10, CFAP44, TUBA1B, BANK1, CASZ1, COL11A1, FARS2, SNRPE, FST, IL18R1, SLC22A10, TMEM63C, TMEM51, SYN2, SLC22A24, INPP4B, GNGT1, RARB, NFATC1, ZNF98, AUTS2, RPS12, ANGPT1, SLCO1C1, ZFPM2, AOAH, TMPO, DNMBP, KIAA2012, FAAH2, PAWR, MAF1, C6orf141, SLC2A13, KIF18A, CRYBG1, RPS3A, ABCC4, P2RY8, GPR34, BMP6, GCGR, CALB2, RNF144B, SPSB4, PHACTR2, CNBD1, LMX1B, SEZ6L, ADAMTSL1, RIPPLY1, TGFBI, CMTM8, CFAP299, STX11, LAMA4, IL1RAP, PLEKHH2, ABCA13, CCL5, CDK4, SPRY4, SLC5A7, TIPARP, LAMA3, YPEL2, IL1RAPL2, ARHGAP29, PRKG1, CTXND1, TPT1, SLIT3, TF, RASSF8, DTL, GALNT9, THBS1, ADARB2, COL9A3, SSTR2, SLC6A19, RPL30, MYOM2, MAL, SLC6A5, HES4, ITGA6, USP53, IQGAP2, PTPRZ1, MOG, NR4A2, FCGR3A, OXTR, ARHGEF28, IGFBPL1, COL4A3, TNFRSF11B, FGL2, RPL23A, NTF3, SCN9A, CHGA, FLRT2, SLC12A2, TNFAIP3, MYOF, TMSB10, IFI44, RPL27A, DKK2, LRRC38, CTTNBP2, PIK3R6, RTN4RL1, GRM4, PTPN14, DOCK8, KCNA1, C1QA, SPOCK3, SLC16A10, COL19A1, CHCHD2, TCERG1L, EVC, RPS11, IGF2BP3, COL5A2, ENG, SVEP1, KIF26A, DNAH12, DEK, EEPD1, TMTC2, NNMT, FBP2, SYT2, MT1X, CDHR3, TFAP2D, ARHGAP31, CFAP100, CADPS, CFAP47, OSM, CDH18, ZCCHC24, ST3GAL1, LHX1, ARHGEF26, KIF23, SVIL, LEKR1, CADPS2, FAM81B, GPRIN3, PRPH2, EPHA4, MEPE, PRDM8, LMNTD1, RPL17, SNTB2, RPL22, ALDH1L1, PLPP3, CD69, GABRA1, COL2A1, CCND2, GSE1, CCDC3, CCND1, GAS2, ADGB, SLC26A7, TWIST2, PELI2, CCDC141, NOS1, SMC4, GMPR, RCAN2, OSBPL10, ATP8B4, SRPK3, NOTCH1, MAML3, CLSTN2, EPHA6, IGSF21, CCDC198, FGFR2, NPY1R, IGFBP5, PBX1, MACC1, TIPE3, SLC37A1, DCDC2, EHD4, CFAP157, PRIM2, ACTG1, KAT2B, MECOM, COL6A1, MPPED1, IRF8, LIPG, SYNPO2, COL6A3, NEUROD1, CCDC68, SNCAIP, ANXA2, IL20RA, JPT1, HS6ST3, RUNX2, PREX2, EFEMP1, CLDN3, GLDC, MMD2, FNDC1, SLC22A8, PLEK, NPB, RPL7, PLAU, LEMD1, RASAL1, LYN, NPY, PTGS2, TNNT2, L3MBTL4, CCL3, ZNF804B, STAC, WIF1, MEST, KIF14, HMGN2, HSPB1, UNC5D, COL4A6, IL2RA, RASGEF1B, INSYN2B, CDH6, HAS2, RPS24, CD44, CPM, PLA2G12B, CDH22, SYT4, CDH10, IGFBP3, GRB10, CAPS, RPL8, DDX60, OLR1, CHSY3, GLDN, SLC25A5, CNKSR2, IGFN1, HPSE2, DEPDC1B, LHCGR, CD83, RAB37, SUMO2, CFAP95, ARHGAP28, C1QC, BARD1, HNF4G, CNTN5, ANXA1, ASXL3, RFC3, CD24, TRPC5, CREG2, FKBP5, XYLT1, VWF, CBLN2, MAMDC4, HERC6, NKAIN3, ADRA1A, SLC22A3, ERRFI1, AGMO, LAMC3, RAN, UPP1, AKAP12, CKAP2, GUCY1A2, PAMR1, RAB7B, UGT8, ADGRL4, TNFAIP2, RPL11, IAPP, KLHL6, PRMT8, ITIH5, SDK1, IGFBP7, TGM2, SEMA3F, KLHL29, TIMP3, TNFSF18, GSG1L, CHST8, OPALIN, UNC5B, CFAP43, NECAB1, IPCEF1, LHFPL6, NUCLEOLIN, CHRM5, SERPINB9, RGS6, ARHGEF9, CUX2, HTR2C, HRH1, ARL6IP1, CNKSR3, OTOGL, DCDC1, PARP14, KIF7, DLGAP5, HINT1, CMYA5, CHI3L1, ST8SIA5, PLS3, NAALADL2, EYA1, STUM, COL15A1, GREM2, C3orf52, NLRC5, CACNG2, NTNG2, ATP5MC1, HLA-DQB1, CHRNA4, PPA1, TIMP1, COL12A1, POF1B, SLC27A6, UBE2S, RERGL, B4GALT6, PRAG1, CD109, NRGN, ZMAT4, CCBE1, SLC12A7, FHAD1, TMEM74, TMEM255B, PTH2R, TGFBR3, PODXL, UNCX, HLA-DRB1, SCN5A, LRRK1, KCNN2, VWDE, IER3, PDE1A, GRM8, PTP4A3, GADL1, MAPK4, AKAIN1, USH1C, TNFRSF21, IFI27, SERPINI2, GFRA1, HEG1, BCAS1, RBPMS, PDE6A, STAB1, CNTN6, IL31RA, TUBB, RUBCNL, RPL19, PLCH1, TRIM24, CD14, RPL10, SGO2, MYOCD, MYO1D, GLYATL2, LRRC74B, HMGB2, OCA2, GJA1, IGF2BP2, PHACTR1, NETO2, VIP, SST, DSCAM, RSPO3, MX1, MRC1, DPP4, PPM1L, SLIT2, AP1S2, PALD1, GPD1, SLC6A11, ALK, LNX1, SLPI, CDC45, CEP128, SLC9C2, ENTREP1, KCNQ5, CXCL14, SLC20A1, MTUS2, TPH1, KSR2, CLDN11, LEF1, NCAPG, MGAT4C, FGD4, VIT, DNAI7, MET, CAV3, ATP11A, RPL26, FRMD4A, ARHGAP11A, MID1, TRMT9B, DBF4, RPL38, TMEM255A, ANO3, UACA, PCDH17, SLC7A2, CD34, GAS2L3, KCNK2, SP100, RGS7, LTF, TGFBR2, ZNF367, GLI3, UNC119, C4orf50, NCKAP1L, ARPP21, RPL36A, GK5, FXYD2, OSMR, CHRM3, GABRA6, APOC2, UBA52, SLC24A4, MLIP, ADGRE2, COL9A1, CFAP77, TXK, TCIM, LPL, PALMD, GFPT2, MEGF11, MN1, FZD1, SERPINE2, CRISPLD1, RSAD2, DEPTOR, PCED1B, ZFHX4, MESP2, FRY, EGR1, GALNT5, TBX2, SNED1, LAMP3, EPHB1, EZH2, STS, PRIMA1, ATRNL1, RASA3, ZNF804A, CALCRL, EPHB2, TMEFF2, EIF4B, RPS3, TBR1, ABLIM2, RCOR2, CNTN3, ARHGAP22, KCNE4, F13A1, NNAT, PCP4, PMP2, ITGA4, PID1, MS4A7, IRAK3, TGFA, XKR4, AKAP13, UBE2C, LDHB, SLC4A7, BDNF, CALCR, SYT1, RASGRP3, RRM2, SYNPR, GNB3, EEF1G, PTPRC, C10orf90, RPS19, NPHS1, PCDH11Y, ACADL, LRRC3B, CCL4, KMO, XAF1, SLC25A6, PLEKHS1, APOD, ELOVL7, B4GALNT3, PARPBP, TRIM67, NFKBID, CRISPLD2, LHX2, BMPER, ALKAL2, GRIP1, RPS26, PLPPR1, NPSR1, ISLR, PCDH11X, ADAMTS1, EEF2, TMEM132C, CA8, PTPRM, SPAG17, PDE3A, PDE10A, REDIC1, TACC1, MMS22L, MOXD1, GNA14, DAB1, CLGN, ITGBL1, TMEM132D, CRYAB, FILIP1, CMKLR1, LY86, THBS2, AFAP1L1, FOSB, GRIP2, TRPM2, CPED1, CRIP1, ARHGAP25, BICC1, HPGD, LRMDA, ITPR1, GSG1, CPXM2, H2BC5, TNFRSF10D, CNGB1, KCNJ6, PRSS23, KIAA1217, RPL36, SLC25A48, FREM1, SYT9, BCAT1, OAS1, DOCK2, CERKL, TESPA1, FAM135B, PLXDC2, FAT2, USH2A, LYPD6B, CACNG3, CABLES1, TBXAS1, IGSF9B, NPHS2, HMGCS1, SEMA3D, CD247, GGT5, CCN4, IRAG1, ABCB1, CUZD1, CA2, KIF18B, TSHZ1, LINC02798, CSF2RA, COL1A2, SLC14A2, MYRFL, CHRNA7, FRMD3, SYTL3, CLIC6, MYO16, NETO1, PIK3C2G, AK5, ADAMTS19, INSM1, HECW2, TIMM13, PAPLN, FOLH1, KCNB2, A2M, SPRED2, MS4A4E, RPL34, DNAI4, HMGCLL1, C7, MCTP1, TFCP2L1, VSIG4, ST6GALNAC5, LPAR3, ZNF365, SPTBN5, SKAP1, CSF1R, PPP2R2C, MOBP, ANKRD30B, VWA3A, TEKT1, SYNJ2, EGFL7, GFRA2, ATAD2, HSP90AB1, EZR, SLC16A9, VWC2L, GXYLT2, FREM2, C1QB, MITF, GRIK1, DPF3, PLCXD3, FAR2, PTPRT, ELAVL2, KCNQ3, NRP1, RACK1, PCSK2, BRINP2, NPAS2, FLG, SYK, TOX, PAPPA2, SFRP2, MYC, TENM3, THSD7B, TPX2, ANOS1, NRG1, SLC7A14, LPAR1, EGR3, TBC1D4, CCDC39, MS4A4A, RPL41, GLRA1, PHLDB2, RPL10A, RPL13, KLRD1, LRIG1, PCDH7, TBC1D9, PCSK6, COX7C, CNTNAP4, NID1, MYBPC1, CROCC2, IL4R, SAMD11, CDH12, TRPC4, GHR, SLC17A8, UBASH3B, EML6, LRP4, GABRA5, ADAM28, RPS7, C8orf34, NID2, BEST3, EOMES, AXDND1, CD163L1, CFAP161, GRIK2, IFIH1, DSP, HS3ST1, SLC22A25, VWA5A, ITGA11, GCH1, DACT2, SPC25, RGS7BP, C1orf87, DCC, RIMS1, UNC13C, STAT4, FBN3, MXRA8, NWD2, LAMB1, LRRC9, TMEM233, DNAH5, TPTE, RPS6, CALB1, EPAS1, PLA2R1, PRDX2, COL26A1, HDAC9, DAP, TEC, KCNK9, H1-2, SEMA6D, MYLK, TNFRSF18, MIF, ADGRV1, DDX31, LUZP2, TRPC3, PACRG, GREB1L, ST8SIA4, SRPX2, GABRG1, RPL31, CDHR1, CRYM, LRTM3, PDLIM3, LRCH1, RNLS, MCHR2, C14orf39, CENPP, SLC26A4, KCNK1, GPR156, ATP6V1C2, TP73, TBC1D23, FAM241A, POU2F1, ZPLD1, GNG4, IFIT3, STYK1, SEMA3A, RNF43, OTX2, ATP1B3, COL25A1, GPR39, APBB1IP, RSPO2, ALOX15B, TOGARAM2, LYPD6, BRIP1, RASGRP1, CYYR1, APCDD1, PPP1R16B, NPTX2, LMCD1, SHROOM4, NKAIN2, CABCOCO1, FILIP1L, ARHGAP11B, TMC6, PIK3AP1, RAPGEF5, SRPK1, ZNF536, RPL9, RGS1, GBP1, PIP5K1B, EBF1, ITGA8, ACSL3, NIBAN1, GRID2, PLXNA2, CLIC4, DHRS9, NEK10, ELOVL5, PLAC8, BRINP1, SLAMF6, ESRRG, STC1, RPL3, RGS17, FAM149A, SLC9A2, PTPRO, HHIP, ANKRD22, PYGL, TMEM144, GAD2, CGNL1, RPL35, ARSJ, FCGBP, ADCY8, VAV3, CEMIP2, FIGN, STMN1, CAV1, NR4A3, SLFN12L, TMEM178A, LMNB1, ADIRF, ZNF695, WARS1, RALYL, CNTNAP2, CCNB2, SLC9C1, RAI14, PTMS, SDC2, NHLH2, BCL11B, MAG, TTN, COL13A1, VIPR2, STXBP6, BRCA2, CRLF1, CLEC1A, PDE3B, PTPRQ, KHDRBS2, CORIN, STMN2, ARL15, VWA3B, SHOX, ABCC9, GPNMB, MAN1A1, TOP2A, OTOF, P3H2, KALRN, MIS18BP1, WNT3A, HSPA6, CP, RPS10, HSPE1, COL27A1, KCNH8, RPS4Y1, PCLAF, RAB3IP, FYB1, ENPP6, KIAA0040, CHGB, COBLL1, SMAD6, LINGO2, CA4, ATP13A4, EFHC2, PTPRK, TKTL1, KCNIP4, MEIKIN, KYNU, ANKRD33B, SORBS2, YBX1, CD163, NHSL2, MCC, ID3, CCDC88C, DCDC2C, SLC44A3, DDR2, MGP, MEF2C, HS3ST5, HLF, TAFA4, IRAG2, RASEF, RAB27B, PHEX, OBSCN, SLC17A6, BTNL9, PRLR, DISP3, PLP1, RGS16, RUNX1, PIEZO2, DNAH6, HIP1, EPHA3, RBFOX3, ONECUT1, HMMR, GAD1, LPCAT1, NELL1, TENT5A, SLC5A8, CDH11, CCL2, ROBO2, MYT1, MYO5B, TDRD5, COL20A1, BCL2A1, NXN, NAA11, MELK, SERPINA3, ERBB4, SLC35F1, HHAT, FAM78B, PLXNA4, ABCA10, SSC5D, NEIL3, KIAA1755, SHC4, EEF1B2, MAB21L2, ROR1, CDCP1, GFOD1, FGF13, TNFAIP8, PLD1, SAMD5, TAC3, SLC8A3, SKA2, GABRB2, RAB31, DCHS2, WWTR1, CFAP46, CLEC5A, ITGA2, LRRIQ3, BMP5, CRHBP, SCG2, CEMIP, FAT1, SLC4A4, CFAP107, EYS, CACNG5, B2M, ITGA1, HELLS, CENPK, TMEM232, CHI3L2, BTF3, EDA, SNTG2, DHCR7, CFH, VRK1, RPLP1, F5, NHS, RUNDC3B, GRAMD1B, GALNT18, ADAMTSL3, ADGRL2, ANLN, CDH13, BACE2, MYO1E, CD38, HCK, CHST9, CCN2, JAML
